Paper: PMC9982579
Gene lists read by software from the paper's tables and supplementary files (Rummagene). Names were converted to human gene symbols, whatever the organism studied; row order is not kept.

Column: ADVS-10-2205997-s004.xlsx-Sheet1-gene_name
Caption: Supporting Information  Click here for additional data file
Genes (12): CXCL11, CXCL1, CXCL10, CXCL3, CXCL13, CXCL17, CXCL9, CXCL2, CXCL12, CXCL16, CXCL6, CXCL14

Column: ADVS-10-2205997-s005.xls-Sheet1-Gene
Caption: Supporting Information  Click here for additional data file
Genes (33): GRK6, FCAR, GRK3, CD33, ADGRE2, PTPN6, C5AR1, MRC2, LRP1, CXCR4, VLDLR, IL17RA, NCF4, TRPM7, LAIR1, GRK2, OR1M1, PTPRA, PTPN11, CCR1, EPS15, SORL1, FCER1G, CD48, TRPM2, ADGRE5, CXCR2, PLAUR, PTPRC, SIGMAR1, FPR1, CD47, LILRA5
